Gene lists read by software from the paper's tables and supplementary files (Rummagene). Names were converted to human gene symbols, whatever the organism studied; row order is not kept.

Genes (105): PPP1CC STOML2 CUL4A SGMS1 HOOK1 DRC7 L2HGDH HERC1 CFAP57 CWC27 DDX19B PRIMPOL LRRCC1 TMEM209 TBC1D20 PRKCQ CSNK2A2 GAS2L1 REC8 HDDC3 CFAP61 TSKS KLHL10 KATNAL2 CNOT7 IGSF11 PRMT6 RIMKLB MKRN2 COPS7A SETX HBS1L FBXO7 CFAP91 CPE DYNLRB2 USP42 HSP90AA1 TBC1D8 CDC34 CCDC28A CIB1 MLX DLEC1 ZC3HC1 LIPE MAOB TG CEP250 WDR62 GGA1 UBE2G1 NUTM1 LRRC71 BZW1 JAM3 SCAPER TMEM60 PTPN14 STK33 SLC9A1 NPHP1 CFAP69 FOXO4 RNF216 SMPD4 SPAG17 MLH1 FBXO47 CYRIB TMEM203 KDM3A AIMP1 STX2 CFAP119 SCCPDH PCM1 DNAH17 PLA2G6 ABHD16A PACRG CCDC146 PTGER2 CATIP STYXL1 PPP3CC LCA5L WDR11 UBE2J1 CDS1 BBOX1 CEP41 FKBP6 ARRDC5 BAZ1A SPATA6 PHF7 EZH1 UPF3A PPP2R1B IDH3B DNAH2 IQUB GOLGA3 CCDC191
Column: 41467_2023_37735_MOESM4_ESM.xlsx-Inferred_male_fertility_n_106-ABHD10
Caption: on the Venn diagram analysis of the germ cell cluster defined by UMAP analysis, **1**  Supplementary Data 1

Genes (13): SPATA6 FBXO47 CFAP119 TSKS KLHL10 IQUB NUTM1 PHF7 LCA5L FKBP6 GGA1 CEP41 LRRCC1
Column: 41467_2023_37735_MOESM4_ESM.xlsx-Testis_enriched_n_14-ARRDC5
Caption: on the Venn diagram analysis of the germ cell cluster defined by UMAP analysis, **1**  Supplementary Data 1

Genes (8): FKBP6 SPATA6 LCA5L PHF7 TSKS KLHL10 NUTM1 FBXO47
Column: 41467_2023_37735_MOESM4_ESM.xlsx-Germ_cell_specific_n_9-ARRDC5
Caption: on the Venn diagram analysis of the germ cell cluster defined by UMAP analysis, **1**  Supplementary Data 1

Paper: PMC10110545
